Paper: PMC8716048
Source: Rummagene, which extracts columns of genes from supplementary tables. Genes are given as human symbols even where the study used another organism, and not in the table's order.

Column: pone.0260811.s003.xlsx-Sheet1-Symbol
Caption: > 1, 884 DEGs, with 578 up-regulated and 306 down-regulated were identified (Fig 1A; **S2 Table**)  The list of differential expressed genes.The thresholds were set as false discovery rate (FDR) < 0.05 and |log2 Fold Change| > 1.(XLSX)  Click here for additional data file
Genes (872): AADACL4 ABCA13 ABCC12 ABCC8 ACOT6 ACSM2A ACSM2B ACTL7A ACTL8 ADAD1 ADAM18 ADAM2 ADH7 AFP AGR2 AGR3 AHSG AIPL1 ALX3 AMBN AMBP AMHR2 AMTN AMY1A ANKRD30A ANKRD30B APOA2 APOA5 APOBEC4 APOC3 AQP10 AQP12B ARL14 ARPP21 ART1 ART3 ASB10 ASB15 ASCL4 ATOH1 ATOH7 ATP2B3 ATP4A AVP AVPR1B AWAT1 AZU1 BANF2 BARHL2 BARX1 BCAS1 BLID BOLL BPI BPIFA1 BRDT BTBD17 BTN1A1 C10orf53 C10orf62 C12orf56 C16orf78 C16orf90 C1QL2 C1QL4 C1QTNF8 C1orf141 C1orf167 C1orf94 C4orf17 C7orf33 CA1 CA6 CABS1 CACNG1 CACNG3 CACNG5 CALCA CALCB CAMKV CAPZA3 CARTPT CCDC60 CCDC70 CCDC83 CCK CCKBR CCL1 CCL24 CCL7 CD5L CDC20B CDH16 CDH19 CDH7 CDK5R2 CDX2 CEACAM5 CEACAM8 CER1 CFAP95 CFC1 CFHR1 CFHR4 CGA CHAT CHIA CHRND CHST4 CIB3 CIB4 CIMIP1 CLC CLDN10 CLDN16 CLDN25 CLDN6 CLEC3A CLEC4D CLEC6A CLRN1 CNGA3 COCH COL19A1 COL9A1 COX7B2 COX8C CPA2 CPB1 CPLX2 CPN1 CPXCR1 CR2 CRCT1 CRIPTO CRISP1 CRNN CRYGD CSAG1 CSF2 CSH2 CSN2 CSN3 CST11 CST4 CST5 CST8 CST9 CST9L CSTL1 CT45A5 CTAG1A CTAG1B CTAG2 CTRB2 CXCL1 CXCL5 CXCL6 CXorf49 CYP2A7 CYP2C18 CYP4A11 CYP4F2 CYP4F8 DAZL DBX1 DCAF12L1 DCAF8L1 DDI1 DEFA4 DEFB108B DEFB134 DGAT2L6 DHRS2 DLX6 DMRT1 DMRTA2 DMRTC1B DMRTC2 DNAJC5G DNMT3L DNTT DPPA2 DPPA3 DPPA5 DPRX DPYSL5 DRD3 DRD5 DRGX DSG1 DUSP29 EBLN1 EDDM3B EDN3 EIF4E1B ELANE ELSPBP1 EMX1 EPS8L3 ERBB4 ESR1 ESX1 ETV3L EZHIP F11 F7 FABP1 FABP12 FABP7 FADS6 FAM170A FAM24A FAM25A FAM47A FAM47C FAM81B FAM9A FCN2 FETUB FEZF1 FFAR1 FGA FGB FGF10 FGF20 FGF21 FGF23 FGF4 FGF8 FGFBP1 FGG FNDC7 FOLR3 FOXA2 FOXC1 FOXG1 FOXJ1 FOXN1 FRG2 FRMPD2 FSCB FSTL5 FTHL17 FTMT FUT5 FZD9 G6PC2 GABBR2 GABRA3 GABRA5 GABRG3 GAL GALNTL5 GARIN5B GARIN6 GAST GATA1 GATA3 GGTLC2 GH1 GH2 GHRH GHRHR GIP GJB6 GJD2 GKN1 GLRA2 GNAT3 GNG13 GP2 GPR12 GPR139 GPR148 GPR149 GPR151 GPR15LG GPR32 GPR50 GPR6 GPRC6A GRIA1 GRPR GSC2 GSTA3 GSTA5 GUCY2F H1-1 H2AC12 H2BW1 H2BW2 H3C11 H4C1 H4C13 H4C6 H4C7 HAO1 HBQ1 HCRTR2 HELT HEPACAM2 HHLA1 HMGB4 HMGCS2 HMSD HORMAD1 HORMAD2 HOXB1 HOXD12 HPX HRG HSPB3 HTN1 HTN3 HTR1E HTR2C HTR3B HTR3C HTR3E HTR5A HTR6 IAPP IDI2 IFNA10 IFNA4 IFNB1 IFNE IFNW1 IGDCC3 IGF2BP3 IGSF23 IL17A IL17F IL19 IL1RAPL1 IL21 IL22 IL22RA2 IL25 IL3 IL4 IL9 INA ISL2 ITLN1 ITLN2 IYD KBTBD12 KCNA10 KCNC2 KCNH1 KCNH5 KCNJ3 KCNJ4 KCNK18 KCNV1 KIR2DL1 KIR2DL4 KIR3DL1 KIR3DL3 KLHDC7A KLHL1 KLHL34 KLK15 KLK3 KLK5 KLK7 KLK9 KNCN KPRP KRT16 KRT222 KRT24 KRT28 KRT3 KRT34 KRT37 KRT6A KRT6C KRT72 KRT74 KRT76 KRT77 KRT78 KRT82 KRT83 KRT84 KRT85 KRT9 KRTAP1-1 KRTAP10-9 KRTAP13-2 KRTAP17-1 KRTAP19-1 KRTAP19-3 KRTAP19-5 KRTAP2-2 KRTAP24-1 KRTAP3-1 KRTAP3-3 KRTAP4-11 KRTAP4-7 KRTAP5-2 KRTAP5-3 LACRT LALBA LCE1A LCE1F LCE2A LCE3D LCE3E LCN8 LDLRAD1 LEMD1 LEUTX LGALS9B LGI1 LHX3 LHX5 LIN28B LIPK LMAN1L LMO1 LOC102724197 LRFN2 LRIT1 LRIT2 LRRC31 LUZP4 LY6D LYPD2 LYPD4 LYZL6 MAB21L2 MAG MAGEA1 MAGEA10 MAGEA3 MAGEA4 MAGEA6 MAGEA9B MAGEB1 MAGEB10 MAGEB4 MAGED4 MAGED4B MAPK4 MARCO MAS1L MATN4 MBD3L1 MC2R MC5R MCCD1 MDGA2 MIA2 MLN MMD2 MMP12 MMP20 MMP26 MOG MOGAT1 MPPED1 MRGPRX2 MS4A18 MS4A2 MS4A3 MSGN1 MT1B MTNR1A MYH7 MYL1 MYL2 MYL7 MYOD1 NANOS2 NCAN NCR2 NEUROD1 NHLH2 NKX1-2 NKX2-1 NKX2-3 NKX2-5 NKX2-6 NLRP10 NLRP13 NLRP5 NLRP8 NMUR2 NOBOX NPBWR1 NPPB NPSR1 NPY NR0B1 NR1H4 NR2E1 NR5A1 NXPH1 OC90 OCA2 OLAH OLFM3 OLFM4 OLIG2 OLIG3 OPN5 OPRK1 OR10A2 OR10A3 OR10H1 OR10H5 OR10Q1 OR10V1 OR10W1 OR11H12 OR13C2 OR13G1 OR13H1 OR14A16 OR1C1 OR1F1 OR1J4 OR1L4 OR1L6 OR1M1 OR2B3 OR2G6 OR2H2 OR2J3 OR2L3 OR2M4 OR2M7 OR2T33 OR2T8 OR2Z1 OR4C11 OR4C6 OR51Q1 OR52B6 OR56A1 OR56A3 OR5AU1 OR5H2 OR5M9 OR5P3 OR6B3 OR6F1 OR6K2 OR6V1 OR7E24 OR7G3 OR8B3 OR8S1 OR9A4 OR9Q1 ORM2 OSTN OTOP1 OTOP3 OTOR OTP OTX2 PABPN1L PAGE1 PAQR9 PASD1 PAX2 PAX4 PAX7 PBOV1 PCDH11Y PCDH8 PDCL2 PDE6H PDILT PDX1 PDYN PF4 PF4V1 PGC PGK2 PGLYRP3 PGLYRP4 PGPEP1L PGR PHGR1 PHOX2A PHOX2B PI3 PIP PLA2G2C PLA2G4E PLA2G4F PMP2 PNLIPRP2 PNPLA5 POLR2F POM121L2 POTEC POTED POTEH POU3F4 POU4F1 POU4F2 PPBP PRAME PRAMEF18 PRB1 PRB2 PRB4 PRDM13 PRDM9 PRG2 PRKAG3 PRLH PRLHR PRM2 PRM3 PROK2 PROKR2 PROP1 PRR18 PRR23B PRSS3 PRSS41 PRSS55 PRSS56 PRSS58 PRTN3 PSG5 PSG8 PSG9 PSKH2 PSMA8 PTX3 PYDC1 RAET1L RASGEF1C RAX RBFOX1 RBM46 RBMXL2 RD3 RDH8 REG1A REG3A RET RFPL1 RFX4 RFX6 RGR RHAG RIPPLY2 RIT2 RLBP1 RLN3 RNF17 ROPN1 ROPN1B RP1 RPRML RPTN RSPO2 RTP1 RTP3 S100A12 S100A7 S100B S100G SAG SATL1 SBSN SCEL SCGB1D1 SCGB1D2 SCGB1D4 SCGB2A2 SCN7A SCRT2 SEBOX SEC14L3 SEC14L4 SEMG1 SERINC4 SERPINA11 SERPINA5 SERPINA6 SERPINA9 SERPINB10 SERPINB11 SERPINB12 SERPINB3 SERPINB4 SFRP1 SFTPC SH3GL3 SHC4 SI SLC10A2 SLC13A1 SLC15A1 SLC17A4 SLC18A3 SLC1A6 SLC22A10 SLC22A24 SLC22A25 SLC22A8 SLC25A47 SLC26A3 SLC26A9 SLC30A10 SLC30A8 SLC32A1 SLC39A12 SLC5A7 SLC6A15 SLC6A19 SLC6A2 SLC7A2 SLCO1A2 SLCO1B1 SLCO1B3 SLCO6A1 SLURP1 SMPX SMR3A SNTN SORCS1 SOST SOX11 SOX14 SOX6 SP8 SPACA1 SPACA5B SPAG11B SPAM1 SPANXA2 SPATA16 SPATA19 SPATA3 SPATA4 SPHKAP SPINK14 SPINK4 SPINK8 SPMIP2 SPMIP5 SPRR1A SPRR1B SPRR2A SPRR2B SPRR2D SPRR2E SPRR2F SPRR2G SPRR4 SPZ1 SSTR5 ST8SIA3 STATH STH STRA8 SULT6B1 SUN3 SYCN SYT9 SYTL5 TAAR1 TAC1 TACR3 TAFA4 TAGLN3 TAS2R1 TAS2R40 TAS2R60 TBC1D28 TBR1 TCEAL6 TCERG1L TCF21 TCHHL1 TCL1B TECTB TEKTL1 TEX15 TFAP2D TFF1 TFF3 TGM7 THPO TINAG TLX3 TMCO5A TMEFF1 TMEM132D TMEM174 TMEM207 TMEM215 TMEM72 TMEM74 TMEM82 TMPRSS12 TMPRSS15 TMPRSS7 TNP1 TPD52L3 TPO TPPP2 TPSG1 TRH TRHR TRIM10 TRIM15 TRIM43 TRIM43B TRIM48 TRIM49 TRIML1 TRIML2 TRPM8 TSPAN19 TTC6 TTLL2 TTR TUBA3C TUBA3E TYR UBE2U UCMA UGT2B11 UGT2B15 UGT2B28 UGT2B4 UGT2B7 UGT3A1 ULBP3 UMOD UNC93A UPK1B UROC1 UTY VAX1 VGLL1 VGLL2 VPREB1 VRTN VSTM2A WFDC10A WFDC12 WFDC5 WFDC6 WFDC8 XAGE3 ZAR1 ZAR1L ZBTB16 ZFY ZIC1 ZIC4 ZNF560 ZNF679 ZNF705D ZNF709 ZNF804B ZP4 ZSWIM2

Column: pone.0260811.s004.xlsx-Sheet1-Symbol
Caption: 164 DEGs involved in both AmiGO2 and KEGG databases were used for further study (**S3 Table**)  The list of differential expressed genes retained for signature identification.(XLSX)  Click here for additional data file
Genes (164): ABCA13 AHSG AMBP APOA2 AZU1 BARX1 BPI BPIFA1 BTN1A1 CALCA CAPZA3 CARTPT CCL1 CCL24 CCL7 CD5L CEACAM5 CEACAM8 CFHR1 CFHR4 CHIA CHST4 CLC CLDN10 CLDN16 CLDN6 CLEC4D CLEC6A COCH CPLX2 CPN1 CR2 CRIPTO CSF2 CST9 CXCL1 CXCL5 CXCL6 DEFA4 DEFB108B DEFB134 DHRS2 DNTT DSG1 EDN3 ELANE ESR1 F11 F7 FGA FGB FGF10 FGG FOLR3 FOXC1 FOXJ1 FOXN1 FZD9 GAL GATA1 GATA3 GNG13 GPR151 GPR32 H4C1 HMSD HPX HRG HTN1 HTN3 IFNA10 IFNA4 IFNB1 IFNE IFNW1 IL17A IL19 IL21 IL25 IL3 IL4 IL9 ITLN1 KIR2DL1 KIR2DL4 KIR3DL1 KIR3DL3 KLK3 KLK5 KLK7 KRT16 KRT6A LGALS9B LMO1 LOC102724197 LY6D MAG MARCO MMP12 MOG MRGPRX2 MS4A2 MS4A3 MYL2 MYL7 NCR2 NKX2-5 NLRP10 NR1H4 OLFM4 OPRK1 ORM2 OTOP1 PF4 PF4V1 PGC PI3 PIP PLA2G2C PLA2G4E PLA2G4F POU4F1 POU4F2 PPBP PRG2 PRSS3 PRTN3 PSMA8 PTX3 PYDC1 RAET1L REG1A REG3A RET RHAG S100A12 S100A7 S100B SEMG1 SERPINA5 SERPINB10 SERPINB3 SERPINB4 SFRP1 SHC4 SLC30A8 SLC7A2 SOX11 SOX6 SPAG11B TAC1 TCF21 THPO TINAG TPO TRIM10 TRIM15 TTR TYR ULBP3 UMOD VPREB1 ZBTB16 ZP4

Column: pone.0260811.s006.xlsx-multi-cox-infor-Symbol
Caption: SRY-box transcription factor 11 (SOX11), histatin 3 (HTN3), and teratocarcinoma-derived growth factor 1 (TDGF1) (**S5 Table**)  The list of differential expressed genes involved in the model construction.(XLSX)  Click here for additional data file
Genes (7): CHST4 COCH CRIPTO CST9 HTN3 LMO1 SOX11

Column: pone.0260811.s005.xlsx-unicox-infor-sig-Symbol
Caption: TCGA training data set, twenty prognosis-related DEGs were selected through univariate Cox regression analysis (**S4 Table**)  The list of differential expressed genes through univariate Cox regression analysis.(XLSX)  Click here for additional data file
Genes (20): BPI CCL1 CHST4 COCH CR2 CRIPTO CST9 CXCL6 EDN3 FOLR3 HTN3 IFNE LMO1 MYL7 PRG2 PRSS3 PSMA8 S100B SFRP1 SOX11
